Paper: PMC9849594
Source: Rummagene, which extracts columns of genes from supplementary tables. Genes are given as human symbols even where the study used another organism, and not in the table's order.

Column: fgene-13-1094474.nxml--Gene_symbol
Caption: B. The overview of the function of the six potential DE-FRGs was listed in **Table 1**  Overview of the six differentially expressed ferroptosis-related genes (DE-FRGs) with prognosis value in ovarian cancer (OV) (Cui et al., 2018, Helland et al., 2011, Hong et al., 2021, Liao et al., 2015, Moore et al., 2018, Nie et al., 2013, Zhu et al., 2020)ITGB8MYCNSLC7A11SREBF1TTBK2ZFP36
Genes (6): ITGB8 MYCN SLC7A11 SREBF1 TTBK2 ZFP36
